Paper: PMC9219244
Gene lists read by software from the paper's tables and supplementary files (Rummagene). Names were converted to human gene symbols, whatever the organism studied; row order is not kept.

Column: 40813_2022_270_MOESM8_ESM.xlsx-Circadian_rhythm-Unnamed_2
Caption: KEGG pathways (P < 0.05) (Additional file 7: Table S7), including diseases (n = **8**)  Additional file 8. Table S8. Interaction of circRNA-miRNA-mRNA
Genes (14): CUL1, PRKAB2, CRY2, PRKAG3, RORC, NPAS2, PRKAA1, FBXW11, FBXL3, PER2, CLOCK, PRKAB1, BHLHE41, BTRC

Column: 40813_2022_270_MOESM8_ESM.xlsx-Circadian_entrainment-Unnamed_2
Caption: KEGG pathways (P < 0.05) (Additional file 7: Table S7), including diseases (n = **8**)  Additional file 8. Table S8. Interaction of circRNA-miRNA-mRNA
Genes (29): PLCB1, MAPK1, PLCB4, GNAI3, GNB1, ADCY3, KCNJ5, FOS, GNAI2, PRKACA, GNB5, CAMK2G, GRIN2B, PER2, ITPR3, GUCY1A1, CALM1, GRIA1, ADCY4, PRKCG, PRKCA, GNAS, PRKG2, GNB2, GRIA4, GNAI1, CALML4, GRIA3, CALM3

Column: 40813_2022_270_MOESM8_ESM.xlsx-EST_Path-Unnamed_2
Caption: KEGG pathways (P < 0.05) (Additional file 7: Table S7), including diseases (n = **8**)  Additional file 8. Table S8. Interaction of circRNA-miRNA-mRNA
Genes (51): ADCY4, SHC1, PIK3R1, RARA, KRT14, NCOA1, CALM3, NCOA3, KRAS, ATF4, GNAI1, ITPR3, HSPA8, PRKCD, GNAS, NOS3, KRT23, CREB3, FKBP5, CREB3L2, EBAG9, PIK3R3, GRB2, NCOA2, EGFR, PRKACA, SRC, GRM1, FOS, HBEGF, MAP2K2, ESR1, GABBR1, PLCB4, CREB3L1, MAPK1, CREB3L3, AKT3, POMC, KCNJ5, CALM1, MMP2, MMP9, GNAI3, CALML4, ADCY3, PIK3CD, KRT18, GNAI2, PLCB1, AKT2

Column: 40813_2022_270_MOESM8_ESM.xlsx-GnRH_signaling_pathway-Unnamed_2
Caption: KEGG pathways (P < 0.05) (Additional file 7: Table S7), including diseases (n = **8**)  Additional file 8. Table S8. Interaction of circRNA-miRNA-mRNA
Genes (35): PRKCD, MAPK8, ADCY4, CAMK2G, GRB2, ATF4, GNA11, ADCY3, ITPR3, PLCB4, MMP14, MAP2K2, PTK2B, EGFR, FSHB, PRKACA, CALM1, MMP2, MAPK1, PLCB1, MAPK14, HBEGF, MAP3K1, PLA2G4B, PRKCA, KRAS, PLD1, GNAS, MAP2K7, MAPK9, CALM3, SRC, MAP3K3, CDC42, CALML4

Column: 40813_2022_270_MOESM8_ESM.xlsx-Progesterone-mediated_oocyte_ma-Unnamed_2
Caption: KEGG pathways (P < 0.05) (Additional file 7: Table S7), including diseases (n = **8**)  Additional file 8. Table S8. Interaction of circRNA-miRNA-mRNA
Genes (35): GNAI2, CPEB1, ADCY3, KRAS, RPS6KA3, MAPK14, ANAPC4, FZR1, CDK2, MAPK9, GNAI3, PIK3R1, CCNB3, CDC25B, SPDYA, PIK3CD, GNAI1, ANAPC1, STK10, AKT2, CDC16, MAPK1, IGF1, PRKACA, BUB1, CDC27, KIF22, RPS6KA1, PIK3R3, MAPK8, BRAF, AKT3, ADCY4, CDC25A, PKMYT1

Column: 40813_2022_270_MOESM8_ESM.xlsx-Oocyte_meiosis-Unnamed_2
Caption: KEGG pathways (P < 0.05) (Additional file 7: Table S7), including diseases (n = **8**)  Additional file 8. Table S8. Interaction of circRNA-miRNA-mRNA
Genes (39): CALM1, ANAPC1, PPP2CA, SMC1A, CDK2, CALML4, ITPR3, ADCY4, PKMYT1, CUL1, ADCY3, PRKACA, FBXW11, PPP2R1B, BTRC, RPS6KA1, PPP2R1A, SPDYA, CDC16, FBXO43, CPEB1, ANAPC4, IGF1, MAPK1, PPP2R5B, MAPK14, BUB1, CDC20, RPS6KA3, FBXO5, CALM3, YWHAQ, CDC27, PPP2R5E, PPP2R5D, CAMK2G, YWHAZ, PPP1CA, AR

Column: 40813_2022_270_MOESM8_ESM.xlsx-Ovarian_steroidogenesis-Unnamed_2
Caption: KEGG pathways (P < 0.05) (Additional file 7: Table S7), including diseases (n = **8**)  Additional file 8. Table S8. Interaction of circRNA-miRNA-mRNA
Genes (10): GNAS, PRKACA, PLA2G4B, HSD17B7, ADCY3, IGF1, CYP19A1, ADCY4, CYP1A1, FSHB

Column: 40813_2022_270_MOESM12_ESM.xls-Table_S12-Unnamed_2
Caption: And then we had predicted the 137 DECs-182 miRNAs-571 DEGs interactive networks (Additional file **12**)  Additional file 12. Table S12. Interaction of DEC-miRNA-DEG
Genes (509): HKDC1, FOS, CXCR4, FMOD, HERPUD1, LYNX1, PSRC1, EBF1, CDKN1C, PHYHIP, STING1, HRH1, ERAP2, SQLE, SEMA3G, HOMER1, ELOVL6, BST2, SMOC1, PLCB1, EFHD1, ARMCX3, STEAP4, FAM171B, PRRG4, LPAR6, PAPSS2, MEGF9, SGCA, CCR2, KCNK2, THY1, RGS2, GALK2, CXCL2, NTRK3, EMP1, ALDH1A1, PLA2G4E, GALNT13, FBLN1, ADAMTS4, MGLL, PRIMA1, DBF4B, FOXM1, PTGER3, CHP2, MCL1, C12orf75, GPD2, SERHL2, TGFA, SLC2A12, EMCN, RTN4, SGIP1, MGAM, MME, SCN7A, SEMA3B, DUSP4, CPE, ME1, SWAP70, EDN1, CLEC14A, STK17B, ACKR1, RSAD2, CCN3, DTNA, CACNA2D1, PROCR, CCR5, PTGIR, SELENOI, NTN4, MMRN2, SULT1C3, SEMA3C, PCSK1, SCP2, TMEM170B, OSMR, CLEC2B, AGT, AEBP1, KCNJ8, FBXO48, KNG1, RXFP1, LMOD1, RGL1, ADAM33, DLL1, OCIAD2, SLC35F5, ART4, ITM2B, SMAD2, INSIG1, SMAD9, APOLD1, RAB21, GFOD1, RXFP2, RBP5, PPP1R14A, NPR1, HBEGF, AP1S3, COL5A2, ADAMTS3, LIF, FAM111A, PALMD, GDAP1L1, RGN, NAV2, EPHA2, FRMD3, MMP3, IL4R, SELL, ZBTB7C, TMT1B, NEU1, NCOA4, NIM1K, RECQL4, KGD4, HPCAL4, CA10, PTGS2, STK32B, MINAR1, FBP1, CAP2, PI15, SPARCL1, EFNA1, CCDC126, IGFBP4, USP53, SEMA6B, ATF3, CD83, VEGFC, RGS5, SAT1, SRP54, CPXM2, STEAP3, MCTP2, RHOH, RNF150, LPIN1, HGF, IFIT1, GLIS3, UGT8, HPGD, NRROS, CTSC, TSPAN15, ST3GAL6, PLAC9, PTPN5, BMX, KIAA0408, IL1RAP, TRIB3, MRGPRF, LEPR, GPR155, ELOVL7, RPS6KA3, CD14, ALDH1A2, FTL, MTFR2, EPHX2, SPINT1, NR4A2, SAMD12, C4A, PLVAP, LRRTM4, PDK3, PECAM1, RGS1, ALDH1A3, DYNLT3, KCNMA1, ATP6AP2, CSF2RB, FEZ2, NPC2, GINM1, DPYSL3, MAP3K20, DNAJB9, MX2, NPDC1, LDLR, CAT, KCNE3, NR4A1, FRS2, VLDLR, CDK18, PDE5A, TSPAN12, OXTR, TMEFF2, CCN5, GADD45A, THRB, PLAU, SMIM14, HDC, TMEM169, GJA4, SLC25A26, LMBRD2, DLG2, PRKCB, GALR1, MYOM1, EVA1C, ACVRL1, TMED3, COL4A5, PIK3IP1, PLBD1, SLPI, CCR1, ARSK, ATP2B3, SPOCK2, DUOX2, CREBL2, NAMPT, NSDHL, HEY1, HDAC9, TNFRSF12A, CYP51A1, CD86, ARHGAP15, SNCAIP, CYP1B1, SEMA3F, PDGFA, SNTB1, NAALAD2, DUSP1, ATP8B1, NFKBIZ, RHOQ, FAM110D, FAM167B, LSAMP, RERG, PEDS1, CALHM5, ANO1, NTRK2, MFAP3L, AGR2, TTC39B, ITGBL1, ITM2C, STOM, LDLRAD4, CDC6, IVD, TMT1A, SLC7A5, COL14A1, FAIM2, GATA2, DDIT3, SCN9A, ACAT2, CIT, GM2A, POR, TRIB1, CENPT, FDFT1, ANKRD33B, AIG1, RERGL, NR4A3, ACSS3, ETV1, DES, RBMS3, ABCA8, ABHD3, ADGRL4, ADAMTS1, LOXL4, FIBCD1, TM4SF1, FDX1, GNG2, IFRD1, ADAMTS5, RBKS, COL8A1, SLC30A5, LYVE1, CADM3, ATG12, MYCT1, FBXO32, SDHC, MAGT1, STAR, ITIH4, CHRDL1, TMEM59, FDPS, HMGCS1, CCDC9B, FCRL3, SRXN1, FGL2, BTG2, JPH4, CAMK2N1, DHRS7, SLC6A17, GALNT1, FGF1, LGALSL, CAVIN2, TREM1, NEBL, B2M, C4BPA, FRMD6, FABP3, MS4A2, SORD, CXCL12, PHYHIPL, CNTN1, SELP, TMED5, IL6ST, MPP2, RHBDL2, RASL11A, ACLY, SPTLC2, SLC5A3, MEIS1, MCFD2, LIPA, SLC26A6, TCIM, DHRS4, PDE2A, VPS51, CDCA8, ADAM9, LGI1, EME1, ACSL4, PRRX1, TENT5A, SERPING1, RNF144B, NEK2, CPOX, JAK2, EVA1A, CXCL10, IFIH1, OBSL1, SCD, CYB561, VIPR2, KCNE4, CCM2L, GCH1, SPRY1, CSRNP1, ATOH8, MS4A7, ADAMDEC1, GFPT2, PECR, IFI44, EMC7, VWF, DNAJC6, DUSP6, PLEKHA5, PTPRB, MMP28, EGLN3, ELOVL5, TESPA1, INPP1, RGCC, PTK2B, FOSL2, RASSF8, ADGRG6, RAPGEF3, MAFF, REEP1, ENPP5, ECM1, DEPDC1, TTLL7, AVPI1, SETD7, C1R, FHL5, CA13, CD93, IL33R, ABHD5, ANXA13, CALCRL, MMP19, AACS, RSPO3, SRGAP1, CCNB3, DIO2, TLR2, AKAP6, SHE, LIMCH1, MMRN1, TEK, TNFRSF11A, SLC2A13, FAM43A, PDLIM3, ICAM1, PRXL2A, PDLIM5, ABCA6, ADD2, NPTX2, ATP1B1, ADAMTSL3, POC1A, KITLG, TMEM205, TRIM22, USHBP1, C1S, NRIP3, HSBP1, TINAGL1, EHHADH, BIRC5, SLC7A11, CDH13, ANKRD29, GALNT15, SPTLC3, LRP2, CAV1, ARRDC3, CEL, PDGFD, PLEKHD1, WNT10B, LIPC, HVCN1, LYST, STK38L, ADM, METTL24, MGP, RCAN2, RIGI, ID4, BHLHE40, CMKLR1, AOX1, PLK2, CCSER1, ASAH1, SYT11, CTSH, ATL2, SFRP2, ZMAT3, PPP1R1B, DKK3, CA12, GHITM, DDIT4, CASP10, ACTR3, STARD4, SNX10, DNAJA1

Column: 40813_2022_270_MOESM13_ESM.xls-Table_S13-Unnamed_5
Caption: cell cycle, ovarian steroidogenesis, and steroid hormone biosynthesis. And then we had predicted the **13**  Additional file 13. Table S13. Interaction of DEC-miRNA-DEG associated with reproduction pathways
Genes (6): HBEGF, PLCB1, RPS6KA3, FOS, PTK2B, CCNB3
